Paper: PMC12759074 (part 2 of 2)
Source: Rummagene, which extracts columns of genes from supplementary tables. Genes are given as human symbols even where the study used another organism, and not in the table's order.

Column: 44320_2025_168_MOESM21_ESM.xlsx-Dataset_EV15-Gene
Genes (466): MDK, S100A7A, SLIT2, IGFBP5, CD209, PRELP, COL28A1, ASPN, DMBT1, CCL18, TNC, FGF22, SFRP4, EFEMP1, THSD4, PZP, SERPINA9, MFAP2, COL1A2, COLEC11, C1QB, ST14, ADAMTS1, MUC1, PAPPA, LGALS3, EMILIN1, MATN1, VTN, FBLN2, SERPINE2, MST1, LAMA5, SERPINA12, ANGPTL4, OGFOD2, FGA, SULF1, F7, ANGPTL6, CXCL12, PLXDC2, EGFL6, PLXNA4, S100A4, CTSG, COL4A6, FCN1, EMILIN3, HMCN1, ITIH5, SRGN, COL3A1, VWF, MUC5B, ITIH2, PDGFC, COLEC12, TGFB3, PXDN, ADAM17, THBS2, HTRA3, HAPLN1, IGFBP4, SEMA3F, TNFSF13, ADAMTSL5, SEMA3B, CHRDL1, PIK3IP1, LAMC3, HPX, FCN2, FRAS1, PLXND1, SRPX, MEGF6, S100A3, NID1, SMOC2, SERPINB2, IGF2, SFRP2, SERPINF2, PLXNA2, F9, ADAMTS16, COMP, CILP2, MMP7, IL17D, CTSD, S100B, ADAMTSL4, FSTL1, PODN, CILP, COL4A2, THBS3, MASP1, PCOLCE, COL21A1, LOXL1, BMP8A, NTN1, OIT3, F2, SLPI, SEMA3C, LGALS8, ANXA6, TGFBI, MMP23B, EGLN1, VWDE, C1QTNF6, FGF4, MBL2, ITIH1, LAMA4, AMBP, BTC, P4HA2, ANGPT2, WNT7A, GDF15, S100A13, COL7A1, COL6A6, CTHRC1, WNT10A, IGFBP3, F12, FGG, SPP1, WNT6, SEMA4D, CTSS, SLIT3, SMOC1, MMRN1, COL16A1, LGI4, MMP15, FCN3, ANXA11, LGALS9, ANGPTL1, TNFSF12, FMOD, FGL2, GPC1, ADAM10, C1QTNF3, SERPINF1, VWA1, AEBP1, TCHH, SERPINH1, C1QTNF5, MMP8, SERPINB1, CRELD1, OGFOD1, SERPING1, ITIH3, IL18, CRLF3, DPT, FNDC1, COL11A1, AGT, FREM3, CTSC, MUC5AC, CTF1, C1QC, COL18A1, SPARCL1, S100A8, P4HTM, CRELD2, ADAMTSL1, F13A1, COL22A1, COL9A2, LOX, MMP14, MUCL1, WNT9A, MMP9, FREM1, CXCL13, COCH, PLXNA3, VWA2, SERPINB4, TIMP2, ADAMTSL3, TINAGL1, SPON2, CXCL10, CLEC3B, SPON1, EBI3, SERPINC1, IGFBP6, CLEC14A, DCN, HPSE2, PLG, LAMB1, S100A2, SEMA4B, MMRN2, LPA, CSPG4, FBLN7, LTBP3, LOXL3, ITLN1, ACAN, FGF7, CTSH, EMID1, MUC16, ADAM15, MMP2, PLAT, SERPINB12, PLAU, S100A6, SERPINI1, ANXA7, PLXNC1, OVGP1, SERPIND1, SEMA3G, COL4A1, LMAN1, INHBC, ADAMTS5, MEGF9, THBS1, KNG1, ANXA3, COL5A3, CTSF, MFAP5, SERPINA6, ANXA8L1, WNT2B, LUM, SERPINB13, SPOCK2, VEGFB, BGN, LEFTY2, ADAM9, PLOD3, ANGPTL2, CSF1, IL16, F13B, PF4, MFAP1, F10, A2M, GPC4, PRSS12, CTSZ, SEMA4A, IGFALS, PPBP, MMP19, SFRP1, EGFL7, VWA5A, SERPINA5, CSTB, ITIH4, TGFB1, LGALS9C, ANXA13, HCFC1, COL5A2, INHBB, ECM2, CLC, HABP2, TGM3, CSTA, SERPINB7, ANXA5, SRPX2, SERPINA1, GDF11, PCSK6, WNT4, SDC2, S100A12, FN1, CST4, PAPLN, MXRA5, SERPINB3, POSTN, MEGF8, WNT5A, COL2A1, FBN3, C17orf58, S100A14, ANXA10, CST3, CHRD, CLEC11A, COL4A5, EMILIN2, LAMB2, ADAMTS4, LGALS1, MATN2, FBLN5, PRG3, LRG1, CCL19, TGM5, LAMB3, FBLN1, COL6A3, HTRA1, KCP, S100A11, SDC3, MMP11, FREM2, C1QTNF7, VCAN, ANXA9, PI3, MGP, ANXA4, TGM1, S100A9, PLXNB1, TNFSF10, COL10A1, COL1A1, MMP10, SERPINB11, SERPINA7, CST6, COL12A1, RELN, TIMP3, LTBP1, ZFP91, MMP28, GPC6, S100A7, OGN, CD109, CTSA, EFEMP2, TIMP1, COL6A1, TGM2, C1QA, COL8A2, LAMA3, S100A10, SERPINA3, MFGE8, SERPINA10, FGB, WNT11, ADIPOQ, ANXA1, SERPINB10, SERPINB5, ABI3BP, LAMC1, SERPINE1, HSPG2, PLXDC1, PAMR1, LOXL4, SEMA3E, HGFAC, OMD, COL5A1, DHH, MMP25, ELN, SERPINB8, P4HA1, CPN2, CST1, TSKU, HAPLN3, ANXA2, HMCN2, HCFC2, GAS6, PRG2, SERPINA4, WFIKKN2, AGRN, ELANE, LGI2, PLXNA1, LOXL2, FGF2, IGFBP7, SULF2, IL1RN, INHBE, LTBP4, NPNT, HRG, SPARC, SNED1, SEMA4C, WNT2, FRZB, CTSB, THBS4, HPSE, S100A1, FBN1, VWA3B, MFAP4, WNT5B, LAMA2, FGF18, SDC1, SDC4, SEMA3A, LAMA1, PLOD2, COL6A2, FBN2, COL14A1, NID2, S100P, MMP12, PLXNB2, TNXB, TGFB2, NGLY1, SERPINB9, A2ML1, PLOD1, COL15A1, IGFBP2, COL8A1, LTBP2, NTN3, CCL21, PRG4, S100A16, SERPINB6, ECM1, LAMC2

Column: 44320_2025_168_MOESM23_ESM.xlsx-Datset_EV17-Genes
Genes (1576): NUP155, RGS10, CAT, BPGM, TRAF3IP2, NIPSNAP2, RGL2, APOC3, P4HA1, GPX1, PHF20L1, SLIT3, APBB1, FAH, MPC2, SERPIND1, ITGA5, MEIS1, TMEM63A, GSDME, HSP90B1, WDR91, MOCS2, RBM47, MED6, KIF5C, P4HB, AHCYL1, MB, GNAZ, STRN, MAP3K7, CNP, FLT1, TSPAN15, RPN2, MT-ND3, ACTN1, LAMA5, LGALS8, BICDL2, NME1, TOR1A, KDELR3, ECD, F2, EFCAB7, RNF40, RIGI, SLC3A2, FAM107A, TUBB4A, HEXIM1, ERLIN2, PIR, POLR3A, IKBKB, TRIO, SLC37A4, TPD52L2, DDX5, UBTF, LOC400499, SRGAP2, PCNT, ELK1, PLA2G6, RPSA, DDAH2, XYLB, TRMU, FURIN, KPNA7, PCDH7, SLC16A3, RAB5A, OBSL1, STAM2, PGM3, ATP1A1, AP2A2, NFIC, CD46, NBN, NR2F6, FRYL, PFKFB2, SERPINA7, LYPLA2, CCDC22, TPR, POR, COL3A1, CHEK1, CD58, LANCL1, EFCAB14, IDH1, CD55, SERPINE2, GLS, SMC2, PGAM1, U2SURP, CST3, CDH2, UQCRH, GPRIN2, RNH1, FABP3, ADH1B, C4A, SERPINF2, ARL6IP5, GIPC1, NDUFB1, VAV1, DGAT1, PPM1B, ABCB7, PSMD11, PITPNM1, BUB3, BUB1B, FGFR1, ARPC2, SYNGR2, SMNDC1, NDUFS8, ICOSLG, SSB, FAAH, N4BP3, RRP8, TPP1, MATN2, APOH, ZW10, PGP, KHNYN, DEGS1, SBF1, CLDN1, CIBAR1, C8G, DEPDC5, USP19, PIP5K1C, ATF7, PAPSS2, TLR3, HK1, PDXK, CA3, PPM1G, CLTB, HSPA5, ALOX12B, SLC25A20, EIF3J, VAMP5, CAST, PIK3CD, PLOD2, PHKG2, SF3B1, N4BP1, ALDOC, HIP1, GAA, SLC35E2B, POLR1G, NKRF, TRANK1, TXNDC12, BACH1, PIK3R2, PAK4, COL6A6, ENTPD5, UBFD1, APOA1, NDUFS7, ARID1A, PDCD6, REM1, DIAPH2, XRCC5, BANF1, APCS, HNRNPR, SYNGR1, TOMM70, POLR2D, DNAL4, IPO7, RBBP9, SERPINA3, MACROD2, POM121C, BCR, ZNF593, BCL2L11, CTSD, STXBP3, ANPEP, EEF2, GTF2F2, GET3, TULP3, MED14, P4HA2, RPLP1, VCAN, LCP1, NOL3, SGPL1, NDC80, NSA2, C2CD2L, POLB, SNX2, AREL1, NPM3, RP2, EML1, HLA-DQA1, PFDN1, LRIG2, MT-ND1, GLUL, MSH3, PPP6R2, ASL, CD74, SNAP23, CRYGC, SPTB, ATP2B1, CKMT2, TGFB1, SOD1, PHF1, CRPPA, ITIH1, DAPK3, FCHSD2, PLS3, COX5B, MLYCD, SEC22B, NPR1, CLGN, AURKA, ATP6V1G1, PRKAR1A, PPP6C, CKB, JUN, EIF3H, LTA4H, ARHGEF11, AK1, MTX2, WDR47, MT-CYB, PSMA7, ACTN4, FKBP9, GPAA1, ADH5, SON, HFE, CYB5R3, GSTA1, UCHL3, PTBP3, DVL2, PMM2, VCL, CYP7B1, VPS26C, CAPN2, PALM3, DNASE2, CEP290, NDUFS6, SPTBN2, SNAP29, PDLIM1, PTMS, STK25, AKAP8, LZTS3, IMPA2, CHD1, SVIL, PHYH, MAN2B1, MME, EIF2S1, C1QB, LYN, SH3BGRL, ACE, PRPSAP2, C1QA, LIG1, ATP8B1, SNRNP70, C11orf98, TACC2, PTPN1, PTGES, PLRG1, PET100, GALT, MYO1B, MT-ND5, TUBAL3, RECQL5, YY2, CSTA, ICAM1, A2M, FBP1, YEATS4, MX2, RPS17, WBP4, KATNIP, RCCD1, FPGT, C1R, NDUFB8, EPCAM, MTCL2, FXYD1, C8A, COXFA4, YDJC, SNX4, STX16, ORM2, COL4A2, HLA-DPA1, PES1, F12, MYCBP2, PCNA, CNOT4, DENR, FTL, HLA-DRB1, PLEK, CSNK2A2, CLPX, RALB, CHEK2, CFAP410, CLU, LTN1, PPP1R3G, TF, TPM3, PGK2, ZRANB2, KDM4B, PSMD3, LDHA, TNFAIP8, SNCG, DAPL1, SRGAP3, TCP1, GGPS1, HSPD1, TTC4, EIF1B, HCLS1, PSMB1, TRIM3, GNPAT, TXN, GYS1, APP, DIAPH1, XPO1, COX4I1, CA2, ZNF22, ATP5PF, ALB, QDPR, NUDT19, BET1, GNS, AR, ZNF609, ACYP2, ANKRD65, AGPS, C6, PIAS2, DNPH1, TRIM27, ATP6V1B2, PAPSS1, AKAP10, ATP2A2, SEC16A, LUC7L3, EBAG9, PROB1, SLC4A1, EPRS1, COL5A2, ZNF24, AP1G1, KIF3B, CNOT1, CTSH, PVR, SPINT2, BTAF1, PNP, DMD, STX6, CAPN5, PSMD14, PMPCB, H1-4, ZFTRAF1, MYO1D, PRPF6, HMGN4, ATP5PD, WDHD1, MFN2, SOD3, ADGRL2, PTMA, IFIT3, GLCE, AP5Z1, KDM1A, TBP, ANXA3, ANXA1, MT-ND2, TMEM238, RAD21, ARSA, ERCC3, MPO, FGF2, DBT, KIF1C, PYGL, SGTA, DTNB, MYO1C, PIGN, SCAMP1, CCNK, LGALS3, PRPF3, STBD1, CRTAP, CAND2, DHRS3, SORBS2, LIPT2, CCS, GIGYF1, CYB5B, CAVIN2, MMP7, NDUFA1, GYG2, MACROH2A1, SUPT3H, CDH16, GCAT, KAT7, NUDT21, CALU, PARN, CLDN3, BCAT2, SLPI, CNOT3, SNRPB2, C2, NDUFC2, EZR, TGOLN2, BAG4, UCHL1, EFEMP2, NUP42, NFASC, CLSTN1, SEC24A, SDCBP, EIF3G, FZD6, OGT, RNMT, EEF1E1, JCHAIN, ETFA, RAB36, WIPF1, ALDH1A2, CTDNEP1, WASL, TAPBP, NID1, H2AC7, TARS3, ZNF688, SERPINA1, CPM, HSPA12A, HACL2, AGR2, BRAF, ABCD4, EDF1, CKMT1B, GNAI3, TOP1, OXSR1, NEMF, CD59, NFATC1, SRSF10, PLCG2, DHX16, AGPAT2, KBTBD11, ESRRA, EXOC5, TOMM40, COL4A1, CFAP73, JUP, IMPDH1, NCOR1, GAPDH, NRP1, TSC22D2, ZNRD2, VTN, MOCS3, TUSC2, PTPRF, OAS1, RIPK2, CHL1, ITGB4, HAT1, KPNA4, AGFG2, ACSL3, UBXN7, AP3D1, DCTN3, ANXA7, RAD17, CFD, EI24, MAST3, EEF2K, MANBA, PIK3C2B, NAGA, PHGDH, MED26, CASC3, ATF6, SLC2A10, EYA2, SSNA1, POLR2C, DERPC, C7, FDX1, ATE1, PQBP1, KRIT1, RAD1, M6PR, CTSA, BAG3, POLR2M, ACP2, PRMT5, SIPA1L1, NCF1, PGR, SEC14L2, CES2, AIFM1, HNRNPA1, ITGB2, GOSR1, RAB4A, PEPD, EPN2, NARS1, ENDOD1, SRPRA, CTNND1, PTPRA, QSOX1, EXOC3, ATP6V1B1, NAT1, PKM, GNAI2, B4GALT1, COX7A2L, SLC25A6, LGALS9, RAC2, TP53I11, TOX4, SERPINA5, C3, RPP14, POLR2E, UGDH, NDUFA10, UQCRB, CDIPT, CFH, SLC2A4, CDK1, AHSA1, MRPS12, OPLAH, HLA-B, KDM4A, CYBA, MT-CO3, SUN1, GRAP2, HRAS, URB1, CP, STS, DDX39A, IPO5, THY1, AKR1A1, SIN3B, BCL10, DES, ATG7, HEXA, ERCC2, ZSWIM8, BTF3, HOXB4, NVL, RASAL1, ACSL4, TPPP, PIP, YJU2B, AIP, KALRN, DKC1, TRAFD1, TMEM223, PYGB, PRORP, ACOT8, NRAS, ABCA8, RPN1, TK2, LRRIQ3, LY75, ESD, SERPING1, FTH1, PRNP, UBR5, HERC2, ASS1, COL1A1, DFFB, CD44, GSR, SH3PXD2B, MT-ND6, MSI1, CD14, HMGB3, MCM3AP, CCDC160, CIAO1, PLPBP, PODXL, VPS4B, LAMB1, ACYP1, IGF2BP3, ACADS, SURF6, TXNDC9, THAP12, FGG, PRKAB2, ECI2, NPC1, NBAS, ATP9B, CTSG, NDUFAB1, POP4, NUDT14, SYNCRIP, ZPR1, NHERF1, ESYT2, HSPB1, TAX1BP3, MBD4, NUCLEOLIN, GOLIM4, RANBP6, PGRMC1, ADH1C, PCCA, PSAP, TBCA, UNC13B, ARHGEF37, BRD4, KHDRBS3, ZBED1, TRIM13, DRC4, HTATSF1, AHSG, ELP1, RO60, ZNF207, CYBB, CD99, UBE4B, ERAL1, SFT2D2, BCAS2, USO1, HTRA2, NDUFB5, USP12, SLC2A1, DLD, NOS1AP, UTP20, OGN, TSPAN1, SETD1A, DENND11, NCK2, TSPAN9, APOC1, PAM, STX10, BCKDHA, ANXA5, ALOX5AP, BCL2, TOP3B, PSMG1, HP, FLOT1, CLPTM1, DPM1, TBC1D8, TAF5L, AGT, LAD1, ARG1, LAMTOR5, CBR3, SKI, YES1, PSMD10, RXRA, CD2BP2, ABLIM1, ENG, SMPD2, KIF2A, ANXA2, BCL9, C4BPA, RAB27B, GEMIN2, IDE, COPE, NFKBIE, SPTLC1, EIF2AK2, DENND4B, MGST3, RTN3, CFAP99, PEX1, NMT2, IDH3B, NQO2, XRCC6, ASDURF, TMCC1, MTRF1, AP3B1, TXNL1, ODAD3, OFD1, ITIH2, TTR, GUSB, NDUFB7, HMOX1, TFRC, F9, MROH6, CLUH, GMDS, LRP6, MT-ATP6, GLB1, HLA-DPB1, NRDC, ENO2, FBXO21, RPL35A, KMT2D, SLIT2, SDC1, AGA, PCF11, ASMTL, UBE2C, DCN, PRKAR2A, NDUFB6, CLN5, GNAO1, CDC123, ICMT, PRPS2, RCC1, RNASEH2A, DLAT, ZNF26, CTSL, CELF2, SPTA1, CEP43, MYL4, KATNA1, RHOC, ABL1, NACA, AKR7A2, MYL3, SERPINA6, TPM1, HSPA6, APAF1, RAB29, GTPBP1, BUD23, CHST10, PABPC1, IGF2R, LBP, DCDC1, SNRPA1, TTC34, CYC1, MTMR11, CAPNS1, INPPL1, EML2, FZD7, IPO8, C5, OPHN1, TTI1, CETN3, HBD, NDUFB10, WDR46, HLA-G, TFPT, DBI, WWP2, SERPINC1, ZNF324, MT-CO2, SNUPN, BIN1, MT-ND4, NR3C1, GGT1, SURF4, PSMC3, SLC25A17, UBE2L6, HSPB6, ESPN, CILP, SORBS3, GTPBP6, MYL6B, ALAD, GOT2, MUC1, TNRC18, PHF2, H1-5, AGRN, HMBS, HNRNPC, ALDOA, TCEA3, C1QC, SERPINB7, SCO2, CBX7, S100A8, SRC, NDUFS2, MCRIP1, YKT6, MIF4GD, STK10, FGB, COX5A, ORM1, GNG7, PDE5A, RAB3D, TJP3, PRKCB, LAMC1, PHACTR2, SNTN, DNAJA2, KIF4A, HLA-DOA, POLR3D, TRIM38, GOSR2, RFXANK, EYA4, PLXNB2, TGFB1I1, ATP6AP2, HNRNPL, GLA, CPSF4, COL6A3, GET1, EIF3F, CUTA, SIPA1L3, SYNM, ERLIN1, FCGR3A, RB1, ZFP92, ATP1B1, UROS, WT1, XPOT, FCGR1A, PRKCA, NCAM1, OAT, MT-CO1, SEC31A, MPZL2, NTN1, CFAP96, RGS12, GBA1, COQ9, ZNF888, ALPG, ERCC1, CCDC78, RNASET2, STMN1, PEX11B, PRC1, MYO1F, FHAD1, CLIC3, PJA2, HDAC3, RAB6A, CCDC187, ITGB1, IPO13, TCERG1, EIF4G3, BRD1, TRIM21, KIF20A, BTN3A3, SNRPA, LRG1, ACAA1, PFDN6, LAMP1, COX7A2, OPA1, CBR1, MAST4, KIF1B, HLA-DQB1, TLR2, ZNF217, NDUFB3, PPIP5K2, IFIT2, DCTN6, CIMAP1B, NDUFA7, BBOX1, LMNB1, IFNGR1, IRF6, MIF, ARAF, NDUFB4, HSP90AA1, FMNL1, PRMT3, MPDU1, PIAS1, DCDC2B, HMGA1, CPNE3, TM9SF1, TRAPPC3, HLA-DRA, ACTL6A, ZNF292, APOL3, SLU7, RER1, MAN1A2, SNRPC, SPAG7, MAP4K4, GATC, TACSTD2, ALPL, BPNT1, CCNT1, MTHFD1, DNALI1, CAPN1, POP7, SNRPB, HAUS5, WFS1, DHFR, KPNA6, PFAS, CCP110, CROCC2, TOP2A, HSPA4L, GSTP1, TBC1D4, CTSB, PCCB, MAPK13, GPR39, RBFOX2, PDHA1, FUCA1, CTPS1, ITGA2, CYB5A, ATP9A, RPS2, HRG, RPLP0, APOB, A2ML1, STAMBP, FAM171A2, PPL, SNRNP200, ORC5, GTPBP10, DDAH1, HMGB1, TYW5, ADGRL1, PALM, HSPA8, RPL17, LAMP2, FLNB, SLC27A2, RPP40, IGSF3, COX6C, ATOX1, RASA1, NFKB1, LYPLA1, PSMD9, HIP1R, TPT1, ISG15, HOXB6, STK16, RNGTT, ZBTB11, DSP, ETHE1, CRYZL1, PDHX, A1BG, COL6A2, ANXA6, HARS1, C8B, NPM1, HGS, DUSP11, STMND1, PPP1R12A, NQO1, HPRT1, PTPN2, BCAR3, PARP1, TIMM23, SART1, COBL, SPRY1, PLIN3, JMJD7, PTPRC, MPDZ, TACC1, RRP9, KRAS, PFKL, ITGB5, SULT1C2, ERI3, MPZL1, UBA6, RPS6KA5, PTCD1, DDHD2, TOR1B, CDC40, CCDC85C, DNAJC8, CHUK, FOLR1, CDK11B, MX1, LGALS1, KDM6A, TYROBP, NUDT3, SDC3, CFAP90, CASK, LSM8, CSRP1, ATP6V1C1, RIMOC1, SOD2, UBL4A, ZC3H11A, CLTA, APOA2, MTHFD2, APRT, PLPP2, DVL1, SNAPIN, DYNC1LI2, PLCG1, DDX3X, PPP3CB, NDUFA2, CIMIP2B, POLRMT, MBP, HMGN1, AP2A1, ANXA9, ABCC4, ERBB2, CFB, PRKRA, DNAJB6, FOXO3, IGLL5, STARD3NL, LSM1, FER, CENPB, HNRNPDL, CDS2, ZNF189, DCLK1, TADA3, PGAM2, VAPB, PPP1R3D, PNMT, ATF2, ROCK2, PRPF40A, ACP3, GCFC2, OGA, ITGAM, ARPC3, ZNF185, FAM20B, BCKDK, TIPRL, TSPAN3, EIF5B, CSTB, LETM1, PROS1, ITGAV, PGLS, RALA, CLASP2, IMPDH2, S100A6, APEH, MPHOSPH10, UROD, PDE6D, MRPS14, ADAP1, ATRN, VPS37C, MEN1, SHTN1, GFPT2, SNX3, ARHGAP10, MAP2, FOSL2, MELTF, GLRX3, ZMPSTE24, FARS2, TOM1L1, MTA2, B4GALT4, FAM13A, ARPC1B, WDR1, COX6B1, CREB1, FDPS, SEC24B, LRCH4, URI1, SPAG6, ZZEF1, DNM1L, RSL1D1, HLA-E, B4GAT1, ATXN1L, HOXB5, CD8A, ANXA4, FBXO45, HSBP1, KLKB1, ARIH2, NCK1, ATG13, ZKSCAN1, CHMP2A, SMPD1, CEBPB, CHD2, MBD3, STAU1, NDUFA3, RPS6KA4, CEACAM1, EIF3D, RPLP2, GC, SBNO1, TNPO2, ZNF316, SLC25A12, CDHR4, PLA2G4B, TIMP1, ASNS, APOA4, KIN, F13A1, CD63, SELENOF, VWA8, TIMM17B, SPINT1, EEF1AKMT4-ECE2, GSPT1, RTCA, PIGR, NPHP1, GPI, B3GAT3, ZMYND10, ALOX5, CLIC1, EPB41, LCMT2, MRPL3, ALDH2, ENSA, APOL1, GGCT, TIMM8A, PHF14, SMARCA5, NPHP4, PIERCE2, TMEM11, ITGB6, EPB41L2, ANK1, GATB, SCGB1D2, PRKACA, COX7C, UMPS, CLIC2, HS6ST1, H6PD, PC, STX7, SRP72, ARF4, FYN, NDUFS5, ACOX3, ZBBX, TFE3, KPNA3, UNC119B, SYF2, CFI, ACADM, G6PD, NFIB, ADA, GSTM3, RAP2A, MCF2L, S100A9, TOM1, RPL7, ARPC5, NDUFS3, B4GALT5, C1orf226, PLOD3, ANKRD28, HAX1, COL5A1, TRIM24, RASSF10, GOT1, NDUFV2, DPYSL4, TECPR2, PFKM, SUPT7L, PPP1R11, UFL1, PEX14, EMC8, EGFR, MEX3A, FES, SLC9A1, NR2F1, HLA-A, PDPK1, HEXB, HPX, SKAP2, EPB42, SPAG9, MYO1G, MBLAC1, IFIT1, PGRMC2, FH, EIF4E, SLC4A2, COL6A1, PLXNB1, NDUFB2, NELFE, AMBP, SAP18, DHX15, C6orf47, BAG2, HSP90AB1, CRYAB, PSMD12, GPC4, DXO, GM2A, CDH1, FIBP, SLC33A1, PLEKHG3, UQCRQ, GMFG, ITGAL, SYNJ2, RGS14, EIF2S2, APOE, ABHD16A, VWA5A, INSR, MAP2K7, UNG, XRCC1, BCL3, ATP5MG, PIK3C2A, CPD, TM7SF2, SCAF4, ENO1, PRAF2, PDIA4, POU2F1, C1S, PSIP1, SLC34A2, GLI4, KNG1, TRAPPC13, IFT56, LMNA, AP1G2, POLR1D, ANO9, SLC25A4, AKR1B1, RFXAP, PRKCSH, HLA-C, SRP19, ALDH1A1, PRPF4, NOP56, GSTZ1, SUPT5H, DENND3, SPTLC2, GNG5B, NME6, POLA1, ESR1, ST6GAL1, VILL, TAF4, SMCHD1, SRM, H1-0, AQR, MID1, METTL15, SCO1, DARS1, EPHB6, FARP2, CSDE1, MGST1, SCAMP2, UMAD1, ADAM10, ISLR, PDGFRB, RPA2, AZU1, TIMM44, POLR1A, RBP1, PLD2, TYMP, SLC25A5, ARHGAP32, JUND, DNAJC13, CA1, ATP5F1B, ZFPL1, TMEM129, TRUB2, MAP3K6, STK17B, ARVCF, FGA, NDUFS4, CS, WIZ, SEC24D, PYGM, NEMP1, SCAMP3, PDHB, VPS26A, ANKRD17, YBX3, EIF4E2, PAPLN, EPHX1, ARHGAP6, GAK, TDP2, MGMT, ASAP2, CBX4, IGF1R, EED, PPIH, MED24, POLR1C, TLR5, PDCD5, CIT, APOD, PGK1, DFFA, YIF1A, CDK4, ITGAX, NUDT4B, RRAS, ACOT7
